Paper: PMC10173770
Source: Rummagene, which extracts columns of genes from supplementary tables. Genes are given as human symbols even where the study used another organism, and not in the table's order.

Column: main.nxml--Gene
Caption: expression (Livak and Schmittge, 2001) and the sequences of gene primers were shown in **Table 1**  Primers for RT-qPCRGAPDHHSD3B1HSD17B1CYP19A1CYP17A1
Genes (5): CYP17A1, CYP19A1, GAPDH, HSD17B1, HSD3B1
